Gene lists read by software from the paper's tables and supplementary files (Rummagene). Names were converted to human gene symbols, whatever the organism studied; row order is not kept.

Genes (810): A1CF, ABCA4, ABCG2, ABCG8, ACE2, ACKR4, ACSL6, ACSM1, ACTC1, ADAM18, ADAM2, ADAM29, ADAMTS18, ADAMTS5, ADCY8, ADCYAP1R1, ADGRD2, ADGRG4, ADGRG7, ADH1B, ADRA1A, ADRB3, ADTRP, AFF2, AFP, AHSG, AKAP14, AKAP19, AKR1B1, ALB, ALDH1L2, ALDH3A1, AMACR, AMELX, AMH, ANGPT1, ANGPTL1, ANGPTL3, ANKRD30A, ANKRD30B, ANKRD66, ANO1, ANXA13, ANXA8, ANXA9, AOC1, AOX1, APOBEC3C, APOBEC3G, APOBEC4, APOC1, APOC4, APOF, APOH, AQP12B, AQP2, AQP5, ARC, ARHGDIG, ARL14, ARL4D, ARMC3, ARSF, ASCL3, ASPA, ASTL, ASTN1, ATP10B, ATP13A4, ATP1A4, ATP2B3, ATP4B, ATP6V0A4, ATP6V0D2, ATP6V1G3, ATP8A2, AXDND1, B3GNT6, BARX1, BCAN, BCHE, BMP5, BNIPL, BPIFB4, BRINP2, BRSK2, BSND, BTN1A1, C11orf87, C1QL4, C20orf202, C2CD4C, C2orf72, C7orf57, CA14, CA2, CA4, CABS1, CACNA1D, CACNA1F, CALML3, CAMKV, CAMP, CAPN6, CAPNS2, CAPSL, CAPZA3, CARTPT, CASP14, CATSPERD, CBLN4, CCBE1, CCDC178, CCDC27, CCDC78, CCDC83, CCK, CCN6, CCNI2, CD300LG, CDC20B, CDH16, CDH18, CDH23, CDH8, CDH9, CDHR1, CDHR4, CDX4, CEACAM6, CELA3B, CERS1, CERS3, CES5A, CFAP107, CFAP141, CFAP47, CFAP65, CHAT, CHP2, CHRDL1, CHRM2, CHST4, CIBAR2, CIDEA, CIDEC, CLC, CLCA2, CLCA4, CLCNKB, CLDN16, CLDN19, CLDN2, CLEC18B, CLEC3A, CLPSL1, CLPSL2, CLU, CLVS2, CNTNAP4, COL17A1, COL2A1, COL4A6, COLEC10, CPA6, CPB2, CPEB1, CPNE6, CRABP2, CRHR2, CRISP1, CRNN, CRTAC1, CRYBA4, CRYBG2, CSRNP3, CST2, CST4, CXCL17, CXCR2, CYP19A1, CYP26B1, CYP2A13, CYP2W1, CYP3A5, CYP3A7, CYP4B1, CYP4F22, CYP4F8, CYSLTR2, DAZ1, DCAF12L1, DCC, DCDC2B, DCHS2, DEFB125, DEFB127, DEFB129, DEFB131A, DEFB132, DIO1, DLX1, DLX2, DMBT1, DMBX1, DMRT2, DNAH5, DNAH8, DNAI1, DPP6, DPT, DRD2, DSG3, DSG4, DUOX1, DUOX2, DUOXA1, DUOXA2, DUSP2, DUSP4, DYTN, EDDM3A, EDDM3B, EDN3, EFNA2, EGFL6, EMX2, ENPP3, EPCIP, EPGN, EPHA10, EPHA2, EPHA8, EPHB1, EPPIN, EPS8L3, ERG, ERN2, ETV4, EVA1A, EVPLL, EVX2, FABP7, FADS6, FAM110C, FAM163A, FAM163B, FAM167A, FAM181A, FAM216B, FAT2, FAT3, FBP2, FCGBP, FEZF1, FEZF2, FGF10, FGF19, FGF23, FGFBP1, FGL1, FNDC7, FOLR1, FOSL1, FOXB1, FOXB2, FOXD1, FOXG1, FOXI1, FOXI2, FOXL2, FOXN4, FOXQ1, FRMD3, FUT3, FUT6, FXYD4, G0S2, GABRA3, GALNT9, GALR1, GALR3, GARIN1B, GAS2L2, GATA3, GC, GCNT3, GCNT4, GDF1, GDF10, GDPD2, GHRHR, GJB3, GJB4, GJB5, GJD2, GLDN, GLIS3, GLP1R, GNAO1, GNG13, GPD1, GPM6A, GPR149, GPR15LG, GPR87, GPRC5B, GPRC6A, GPX2, GPX6, GRAMD1B, GRIN3A, GRIN3B, GRXCR1, GSTA3, GSTM1, GSTM2, GSTM3, GSTP1, HAO1, HAS2, HAS3, HBQ1, HCAR2, HCAR3, HCN4, HELT, HMGA2, HMGCLL1, HMX1, HMX2, HOGA1, HOXB2, HOXB4, HOXB5, HOXB6, HOXB7, HOXB8, HOXB9, HOXC12, HOXC13, HOXC4, HOXC5, HOXC6, HOXD12, HOXD13, HOXD3, HPCAL4, HPD, HPN, HS3ST5, HS3ST6, HSD17B13, HSPA6, HSPB8, HTR1E, IAPP, ID1, IGDCC4, IGFBP1, IGSF1, IL19, IL1A, IL1RAPL2, IL20, IL20RB, IL33R, IL36RN, IL38, IL5RA, INSC, INSM2, INSYN2B, IP6K3, ITLN1, ITPRID1, IVL, JPH4, KBTBD13, KCNA4, KCNB2, KCNF1, KCNG4, KCNH5, KCNJ1, KCNJ13, KCNJ15, KCNJ16, KCNJ3, KCNJ5, KCNK10, KCNS1, KCNU1, KCP, KHDC1L, KIRREL3, KISS1R, KLHL14, KLHL4, KNCN, KNG1, KRT13, KRT15, KRT16, KRT20, KRT24, KRT27, KRT6A, KRT6C, KRT71, KRT72, KRT73, KRT78, KRT9, KRTAP26-1, KY, L3MBTL4, LAMB3, LCE1C, LCN1, LCN15, LCN6, LCN8, LGALS4, LGALS7, LGALS7B, LGR6, LHX1, LHX3, LIN28B, LINGO2, LIPG, LMO3, LMX1B, LPL, LRIT1, LRP1B, LRRC3B, LRRC71, LRRTM3, LVRN, LY6D, LY6G6D, LYG2, LYPD2, LYVE1, MAEL, MAGEA11, MAGEB4, MAL, MAP3K19, MAS1, MAT1A, MATK, MATN4, MCF2, MDGA2, MFSD2A, MGAM, MGAT4C, MIOX, MMP26, MOV10L1, MRGPRX2, MRO, MSGN1, MSLN, MUC15, MUC21, MUC4, MUC6, MUCL1, MUCL3, MYH2, MYLK, MYOCD, NCCRP1, NDRG4, NEFM, NEK5, NETO1, NEUROG2, NIPAL4, NKAIN1, NKX2-3, NKX6-1, NKX6-3, NLRP10, NLRP12, NLRP13, NLRP8, NOS1, NOX1, NPFFR2, NPHS2, NR2E1, NSG1, NWD2, NXPE4, NXPH1, NXPH2, NYNRIN, NYX, OCA2, OLFM4, ONECUT2, OPCML, OPRD1, OPRPN, OPTC, OR10A6, OR13G1, OR1G1, OR2B6, OR2H1, OR4N4, OR4Q3, OR51A4, OR51A7, OR51E2, OR51G1, OR51G2, OR51L1, OR51S1, OR51T1, OR52I1, OR52R1, OR5AU1, OR5P2, OR7A5, OR7C1, P2RY2, PADI3, PAEP, PAGE2B, PAK3, PAK5, PALM3, PAPPA2, PAQR6, PAQR8, PATE1, PATE2, PATE3, PATE4, PAX1, PAX2, PAX8, PCDH7, PCDHA1, PCP4L1, PCSK2, PDE1C, PDIA2, PDK4, PGA5, PGLYRP3, PHGR1, PI16, PIK3C2G, PIP, PIP5K1B, PKD1L2, PLA2G3, PLA2G4A, PLAAT5, PLLP, PLPPR5, PM20D1, PNLIP, PNMT, PON3, POTED, POU3F1, POU3F3, POU4F1, PPARGC1A, PPP3R2, PRAME, PRDM13, PRDM16, PRKCB, PRKG1, PROC, PRR35, PRSS1, PTGES, PTGS1, PTGS2, PTPRR, PTX4, PYY, QPRT, RAB9B, RAD21L1, RASAL1, RASGRF1, RASL10B, RASL11B, RBFOX3, REN, RHBDL3, RHCG, RHEX, RIPPLY1, RNASE11, RNASE12, RNF157, ROPN1L, ROS1, RPE65, RPRML, S100A14, SACK1A, SACK1B, SACK1C, SAG, SAXO5, SBSPON, SCARA5, SCGB1A1, SCGB3A1, SCN11A, SCN1A, SCN5A, SEMA3A, SEMA6D, SEMG2, SEPTIN12, SERPINA10, SERPINA11, SERPINA12, SERPINA6, SERPINB10, SERPINB13, SERPINB2, SERPINB5, SFRP5, SFTPB, SFTPC, SH2D1B, SHD, SIAH3, SIM1, SIM2, SLC10A1, SLC10A2, SLC13A2, SLC14A1, SLC16A12, SLC17A4, SLC17A8, SLC18A2, SLC1A6, SLC22A10, SLC22A9, SLC28A3, SLC2A5, SLC2A9, SLC34A2, SLC39A2, SLC45A2, SLC46A2, SLC4A9, SLC52A1, SLC5A8, SLC6A2, SLC9A4, SLC9C2, SLCO4C1, SLIT1, SLITRK2, SLITRK3, SLITRK6, SLPI, SMIM21, SMR3B, SNAP25, SNCG, SNTN, SOSTDC1, SOX30, SP7, SPA17, SPINK1, SPINK13, SPINK2, SPINK7, SPINT3, SPMIP5, SPMIP8, SPRR1A, SPRR3, SRARP, SST, SSX2, STAC, STAC2, SULT1C3, SULT2A1, SV2B, SYNM, SYNPO2, SYT10, SYT8, TAAR1, TAF7L, TAS2R38, TBX10, TBX4, TDRD1, TEDDM1, TEKT1, TERB2, TERT, TEX26, TFAP2B, TFDP3, TFF2, TFF3, TG, TGM3, TGM4, TGM5, TM4SF20, TMEM100, TMEM108, TMEM114, TMEM132C, TMEM171, TMEM190, TMEM196, TMEM212, TMEM213, TMEM253, TMEM35A, TMEM40, TMEM89, TMLHE, TMPRSS11A, TMPRSS11D, TMPRSS4, TNFSF11, TNMD, TNN, TP63, TRH, TRIM31, TRIM48, TRIM49, TRIM49D1, TRIM61, TRIM9, TRPA1, TRPC3, TRPC5, TRPM3, TRPM5, TRPV3, TSBP1, TSHR, TSLP, TSPAN19, TTC29, TTR, UBXN10, UCN, UGT1A1, UGT1A3, UGT2B11, UGT2B4, UGT2B7, UGT3A1, UNC5A, UNC5B, UPK1A, UPK1B, UPK2, USH1G, USP50, UTS2, UTS2B, VAX1, VIT, VSNL1, VTCN1, VWA5B2, VWCE, WDR38, WFDC10B, WFDC13, WFDC2, WFDC8, WFDC9, WIF1, WNT7A, WNT9B, XAGE1B, ZBBX, ZIC1, ZIC2, ZIC3, ZIC5, ZMYND10, ZNF157, ZNF185, ZNF488, ZNF560, ZP1, ZSCAN4
Column: 12859_2018_2581_MOESM1_ESM.txt--SERPINA5
Caption: (CPS1, OTC, ASS1, ASL, ARG1, and NAGS) [27], is compared to a list of 11**4**  815 DEGs from a prostate cancer study. (XLS 20 kb)

Genes (85): ACTL6A, ATAD2, BAHD1, BAZ1A, BAZ1B, BMI1, BNIP3, BPTF, BRD3, BRD4, BRD7, BRD9, BRDT, CBX1, CBX3, CBX4, CBX5, CBX7, CBX8, CENPA, CENPH, CENPI, CENPK, CENPN, CENPO, CENPP, CENPQ, CENPU, CENPV, CHD1, CHD1L, CHD2, CHD3, CHD4, CHD5, CHD6, CHD8, CHMP3, CHRAC1, EED, EZH1, EZH2, HDAC1, HDAC2, HDAC4, HDAC5, HDAC8, HJURP, HLTF, HMGN2, INO80, ITGB3BP, JMJD1C, JMJD4, KAT2A, KAT2B, KAT6A, KAT6B, KDM3A, KDM3B, KDM4A, KDM4B, KDM4D, KMT2A, KMT2C, KMT5B, KNL1, MEN1, METTL3, MITF, MORF4L1, MORF4L2, MTF2, NPM1, NPM2, OIP5, PHC1, PRDM11, PRDM7, RB1, RBBP4, RBBP7, RUVBL1, TAF6L, TNP1
Column: 12859_2018_2581_MOESM3_ESM.txt--M
Caption: more different states. Exemplary research was conducted on human prostate cancer using RNA-seq data [**2**]  114 chromatin remodelers. (XLS 94 kb)

Paper: PMC6330489
